Paper: PMC6483862
Source: Rummagene, which extracts columns of genes from supplementary tables. Genes are given as human symbols even where the study used another organism, and not in the table's order.

Column: NIHMS1522514-supplement-Supp_Tables.xlsx-Supplementary_table6-Unnamed_2
Caption: indicating that the vast majority of nuclease-treated cells would be phenotypically corrected (Figure 1d, **Supplementary Table 1**)
Genes (7): ABCG5, CDKN2A, EMX1, HPS1, PMPCA, TCAP, TPX2
